Paper: PMC3576819
Source: Rummagene, which extracts columns of genes from supplementary tables. Genes are given as human symbols even where the study used another organism, and not in the table's order.

Column: v1.xml-Table_1-Gene_Symbol
Genes (73): CLCA2, CDH1, ADAM23, SERPINA1, SACK1B, FGFR2, CFAP92, FOXA2, TNFRSF8, CNN3, ANGPTL4, AMIGO2, FBN2, IL18, NEFM, ANK3, KRT6B, ABCC2, SCRN1, RNF128, ZBED2, GLS2, CD24, STEAP1, P3H2, ALDH1A3, MAL2, IL21R, KLK5, SFRP1, LAMB3, TMEM40, CAV1, ANXA3, MPZL2, LAMA3, RRM2, GPR87, DMD, FGD6, CDKN2B, TRIM29, FXYD3, POPDC3, SCN4B, IGFBP7, AOX1, PHACTR3, GSTO2, MST1R, SERPINB7, SPRR1B, DHRS3, MYO5B, LETM2, KRT15, SACK1A, ICA1, PCED1B, ADAM19, KRT6C, FGFBP1, H2AC18, MARK1, KLK8, CLMN, CDKN2A, CDA, ABCA12, PTPRZ1, DSG3, UPP1, CABYR

Column: v1.xml-Table_2-Gene_Symbol
Genes (44): HSPA1A, PMP22, PTGFR, MME, IFITM1, PLEKHG4, PCDH18, ABCA6, AKR1C1, GJB2, CDKN1C, AHRR, SDC2, LOXL1, LARP6, NGEF, RFLNB, DPT, RECK, LMO2, TNFAIP2, VASN, GLRX, COL5A1, OBSL1, C1R, DIRAS1, GPRC5C, OLFML2A, NMI, ANPEP, COL6A1, AKR1C3, PCDH7, DAPK1, METRNL, CPQ, GLIS1, COL6A3, DCN, APOE, ITM2C, SHISAL1, FBN1
